Source: Rummagene, which extracts columns of genes from supplementary tables. Genes are given as human symbols even where the study used another organism, and not in the table's order.

Genes (22): ABCA7, NR1H4, TRAP1, ABCD3, TAP2, ABCE1, ESR2, ABCC2, SLC31A2, ABCG2, TAP1, ABCC3, VDR, ABCA13, GLRX, SLC22A5, SLC31A1, SLC16A14, ABCA10, ABCB11, SLC67A1, ABCF3
Column: jcav08p3598.nxml--Unnamed_0
Caption: The present study compared expression of 6**2**  Significant differences in gene expression levels between (A) controls, primary EOC tumors and intraperitoneal metastases; (B) primary tumors and metastasesGeneABCA7ABCA10ABCA13ABCB2ABCB3ABCB11ABCC2ABCC3ABCD3ABCE1ABCF3ABCG2ESR2GLRXNR1H4NR1I1SLC16A14SLC22A5SLC22A18SLC31A1SLC31A2TRAP1

Paper: PMC5687176
